Paper: PMC12572206
Source: Rummagene, which extracts columns of genes from supplementary tables. Genes are given as human symbols even where the study used another organism, and not in the table's order.

Column: 41467_2025_64571_MOESM3_ESM.xlsx-Supplementary_Data_5-Unnamed_11
Genes (26): EYA1, ZNF500, FSD2, NPAS3, ATP13A2, SLC39A11, SUPT3H, FAM13A, TRIM46, CNTN5, TNXB, KCNK3, SLC44A4, PBX2, ERAP2, GPSM3, WNT16, LNPEP, TMEM135, WBP1L, NOTCH4, ADGRG6, AGER, OSBPL7, KCNQ5, POU3F4

Column: 41467_2025_64571_MOESM3_ESM.xlsx-Supplementary_Data_6-Unnamed_12; 41467_2025_64571_MOESM3_ESM.xlsx-Supplementary_Data_32-Unnamed_11; 41467_2025_64571_MOESM6_ESM.xlsx-Fig3c-First_order
Genes (32): RUNX2, TNFSF11, ATP5PO, ALG10, THRB, HLA-DQA1, AGER, MRPL10, HHIP, RSPO2, KCNK3, NPAS3, ZNF500, CNTN5, PPP1R3C, TRIM6, ADGRG6, TMEM135, FAM13A, SFXN2, FSD2, SLC39A11, ERAP2, MTX1, POU3F4, EYA1, MFAP2, KCNQ5, HLX, RPL29, NTN4, WNT16

Column: 41467_2025_64571_MOESM3_ESM.xlsx-Supplementary_Data_8-Unnamed_12; 41467_2025_64571_MOESM3_ESM.xlsx-Supplementary_Data_33-Unnamed_11; 41467_2025_64571_MOESM6_ESM.xlsx-Fig3c-Shape
Genes (103): FAM110C, DAAM2, CD79B, PLEKHG1, MEF2C, EFL1, KIF26B, MAPKAPK5, TAF9B, ISL1, CDCA2, DOCK2, CHCHD7, NT5C2, NKX2-6, FAT4, ADAMTS9, TBX18, TENM3, ESR1, MFAP2, LILRA3, ADGRG6, PDCL, HAND2, OSBPL6, EPHA4, ADAMTSL3, DEF6, PPP1R13B, TCF21, RREB1, RSPO2, PALLD, AGER, ZBTB38, SKAP1, GATA6, DLK1, ACKR3, LNPEP, CCDC91, KLF5, HOXC4, MMACHC, PLCE1, GSDMC, EYA1, NT5C3A, DCAF16, GMDS, ASPSCR1, CCDC7, BLK, RDH14, CRB2, ARHGAP25, PLXND1, CCNY, WT1, GNAS, ELL, TNS1, VTI1A, PDLIM5, NR2F1, PDZRN3, ATP8A2, FZD6, BCKDHB, ERC2, VAPA, CUX2, FGF10, PAX1, TNFAIP6, TRIOBP, PRKD1, ARHGAP15, RUNX2, INSC, SOCS2, MIPOL1, HHIP, UQCC1, MICOS10, AP3B2, FAM13A, CDKN2C, LRBA, HLX, SOX6, NALF1, HLA-DQA1, EGLN3, NR5A2, LGSN, NRBF2, PLEKHA1, HOXB6, FGF18, NAV2, ALX1

Column: 41467_2025_64571_MOESM3_ESM.xlsx-Supplementary_Data_10-Unnamed_1
Genes (5): HLX, ZNF500, THRB, NPAS3, RUNX2

Column: 41467_2025_64571_MOESM3_ESM.xlsx-Supplementary_Data_11-Unnamed_1
Genes (26): HLX, ISL1, RREB1, TRAFD1, WT1, GATA6, HOXB6, NKX2-6, TBX18, NR5A2, MEF2C, HAND2, ZNF76, HOXC4, SOX6, CUX2, KLF5, ESR1, PAX1, NR2F1, FGF10, FGF18, ALX1, RUNX2, TCF21, ZBTB38

Column: 41467_2025_64571_MOESM3_ESM.xlsx-Supplementary_Data_15-Unnamed_16
Genes (21): NOTCH4, ATF6B, HHIP, PRRT1, TSBP1, DOCK2, GATA6, TNXB, BTNL2, KCNQ5, CYP21A2, ERC2, WHR1, C2, SPDL1, NEU1, NAA25, AGER, FGF10, SKIC2, ADGRG6

Column: 41467_2025_64571_MOESM3_ESM.xlsx-Supplementary_Data_16-Unnamed_17
Genes (41): ABHD14A-ACY1, IQCF1, CROCC, PARP3, WNT16, TMEM135, SFXN2, RRP9, MFAP2, FAM3C, TIGD2, ASH1L, KCNQ5, HLX, ABHD14A, NPAS3, GYPA, ZNF500, LNPEP, ANKS3, ATP13A2, GPR62, HHIP, ACY1, FSD2, SUPT3H, ADGRG6, FAM13A, RPL29, XKR9, PCBP4, WBP1L, CPED1, KCNK3, EYA1, DNAAF8, RSPO2, SLC39A11, CNTN5, MRPL10, AP3B2

Column: 41467_2025_64571_MOESM3_ESM.xlsx-Supplementary_Data_17-Unnamed_17
Genes (134): ALX1, JMJD1C, GPBP1L1, MFAP2, ARHGAP25, ASPSCR1, PLCE1, ATP13A2, ATP8A2, NT5C2, PLEKHA1, GATA6, TCF21, DAAM2, UQCC1, PDLIM5, SUPT3H, MICOS10-NBL1, SKAP1, TCP11, TRIOBP, EIF3E, ZBTB26, CUX2, KIF26B, AP3B2, MMACHC, RUNX2, FAM184B, CCDC17, ERP29, MAST2, FGF18, ZFYVE21, LIMD2, ERC2, FAT4, GSDMC, ELL, EGLN3, CPEB1, TBX3, MECOM, LCORL, PALLD, PPP1R13B, BLK, ESR1, SOCS2, ZBTB6, LILRA3, LRRIQ1, PPARD, TRAFD1, CCDC163, NKX3-1, PRDX1, RC3H2, ZBTB38, ZNF76, VTI1A, OSBPL6, FOXA1, TNS1, ISL1, RABGAP1, DEF6, MAPKAPK5, HTRA1, SLC2A12, KLHL27, ARMS2, TESK2, CRB2, SACK1C, WHAMM, EMC2, ARHGAP15, POLR2F, ADGRG6, HLX, FAM110C, TENM3, SCUBE3, LILRB2, LRBA, FZD6, PLEKHG1, MIPOL1, NT5C1B, SOX6, ADAMTSL3, CSHL1, CCDC7, CCNY, TMEM69, STRBP, HHIP, CEP250, HOXC4, DCAF16, NAV2, KIF6, DENND1A, CD79B, FGF10, SCN4A, GYPA, GJE1, GDF5, HECTD4, CROCC, HOXB7, NASP, RSPO2, ISYNA1, INSC, NOL12, NKX2-6, NAA25, FAM13A, AKR1A1, TTC6, RREB1, NCAPG, MICALL1, TMEM116, SSBP4, CNNM2, GCKR, SPDL1, LNPEP, SLIT3, PLXND1

Column: 41467_2025_64571_MOESM3_ESM.xlsx-Supplementary_Data_18-Unnamed_14
Genes (6): ATP13A2, CPED1, ADGRG6, LNPEP, SLC39A11, DNAAF8

Column: 41467_2025_64571_MOESM3_ESM.xlsx-Supplementary_Data_19-Unnamed_14
Genes (18): ADAMTSL3, LILRB2, SPDL1, NAA25, CCDC17, PLXND1, SCN4A, TRIOBP, FOXA1, RREB1, UQCC1, GSDMC, ZNF76, NCAPG, GDF5, NOL12, FZD6, KLHL27

Column: 41467_2025_64571_MOESM3_ESM.xlsx-Supplementary_Data_20-Unnamed_13
Genes (68): FTSJ3, RPL29, SDHB, TMEM116, MICA, HLA-DQA2, ERAP1, GCAT, THBS3, HHIP, SLC68A1, TRIM6, PLXND1, EIF6, HLA-C, PDZRN3, MICOS10, SCRN2, FAM13A, HOXB6, NMRAL1, MFAP2, VARS1, H1-0, SNX11, NBPF1, BAG6, PLEKHA1, NOTCH4, DDAH2, ARL3, LRRC25, TBKBP1, AGER, HLA-DRB5, CAST, LILRA3, MGRN1, MRPL10, SFXN2, CDK5RAP3, DEF6, HLA-DRB1, MAPKAPK5, HLA-DQB2, ERAP2, TRAFD1, SH3BP1, UQCC1, ZNF76, AIF1, NRBF2, TRIOBP, STRADA, AP3B2, ACY1, LY6G5C, HECTD4, HLA-DQB1, GPANK1, HDGFL3, MMP24OS, HLA-DOB, CYP17A1, LY6G5B, HLA-DQA1, ATP5PO, PADI2

Column: 41467_2025_64571_MOESM3_ESM.xlsx-Supplementary_Data_21-Unnamed_1; 41467_2025_64571_MOESM3_ESM.xlsx-Supplementary_Data_21-Unnamed_2; 41467_2025_64571_MOESM6_ESM.xlsx-Fig4c-first_coloc
Genes (14): FAM13A, NBPF1, HHIP, PLXND1, AP3B2, MRPL10, ERAP2, UQCC1, AGER, MFAP2, THBS3, TRIM6, NTN4, ACY1

Column: 41467_2025_64571_MOESM3_ESM.xlsx-Supplementary_Data_22-Unnamed_1; 41467_2025_64571_MOESM6_ESM.xlsx-Fig4d-shape_coloc
Genes (24): TRIOBP, ZNF76, H1-0, GNAS, HHIP, AGER, LILRA3, NRBF2, DEF6, PLEKHA1, PDZRN3, NBPF1, UQCC1, PLXND1, SDHB, TMEM116, ERAP2, AP3B2, FAM13A, ACY1, MAPKAPK5, TRAFD1, MICOS10, MFAP2

Column: 41467_2025_64571_MOESM3_ESM.xlsx-Supplementary_Data_22-Unnamed_2
Genes (23): TRAFD1, ERAP2, AP3B2, TRIOBP, DEF6, AGER, UQCC1, NRBF2, GNAS, ACY1, MFAP2, NBPF1, MAPKAPK5, TMEM116, PDZRN3, HHIP, MICOS10, SDHB, PLEKHA1, ZNF76, H1-0, PLXND1, FAM13A

Column: 41467_2025_64571_MOESM3_ESM.xlsx-Supplementary_Data_23-Unnamed_1
Genes (206): AASDH, GADD45G, PPP4C, ARPIN-AP3S2, MIF4GD, FREM1, ARFIP1, TGM2, VPS72, GOLGA6L9, DDX42, CFAP299, MYCL, VASH1, SDHAF4, CUL7, IFNGR2, FECH, PVRIG, ZXDC, TBC1D9, HPCAL4, MUC3A, ADPRM, ZNF783, C19orf38, RBL1, CTTNBP2NL, SLC22A31, TSPAN4, TBX6, YIF1A, CACTIN, CSNK2B, HIBADH, LGALS2, SLC25A40, MRPL51, CAT, ORMDL3, SH3GL3, CPNE1, PLEKHJ1, QRFP, CD151, ANGPT2, KYAT3, TBC1D7, FCER2, ARL17A, EFHB, PDXDC1, RPP21, PTPRA, CYP17A1, GCAT, STOX2, ZFAND2A, NME1, CNPY2, DR1, BAG6, PRRT4, CYBRD1, C6orf62, LRRC25, PGM2L1, AREG, ZNF114, LMBR1, SERAC1, IL17RD, PILRA, FGFR1, SEPTIN3, OLFML2A, CBL, C17orf58, ERAP1, LIPA, MLEC, CYB5R3, GXYLT2, DPF2, SYCP2L, EEF1A2, NPIPA2, MS4A8, ITGB3BP, USP36, LAMB3, ADCY3, FZD6, NCKIPSD, ZNF436, CD164, HLA-DQA2, CIB2, FCHO2, RTN4, GSKIP, TMED5, AK9, CTSF, ARNT, CHIA, MAP1LC3A, SUMO2, VAMP1, STRADA, ELF5, RFT1, SH3BP5L, MANEA, POLDIP3, ALOX15B, SFXN2, GSDMB, MEAF6, P4HB, CASC3, MMACHC, MYOF, PIK3C2G, ARL3, MSH6, STIMATE, RARB, AP3S2, LIN7C, ASH2L, STAG3, TAF1A, MRPS7, APOL1, GNG10, REEP5, ABHD16B, ZFP30, GTPBP10, PEX6, CNPY3, CENPO, DCAKD, BRAP, PLAAT3, KCTD10, TRAPPC5, GNMT, HOXB2, PSAP, EIF2B2, MX1, FTSJ3, GIMAP4, WDR91, ALAS1, BICDL2, TMEM273, ZNF736, NDUFA12, SLC68A1, DUSP14, ACTMAP, MLH3, HLA-DRB5, HOXB6, ASB8, PSD4, LTBR, CDK10, ARL17B, ZFAT, ALDH2, TPD52L2, CDC42EP1, M6PR, HGH1, PTCHD3, ACVR1B, MED19, TGOLN2, STIM1, SCCPDH, GOLGA6L10, HLA-DRB1, KDSR, KLHL18, NAA38, PSMB4, SDHAF3, IVD, TRIM8, GLDN, SNAP29, PSMD5, NME4, GAS7, TYMP, NRG1, RAB1B, HLA-DQB1, C5orf63, UMODL1, MARCHF3, LMNTD2

Column: 41467_2025_64571_MOESM3_ESM.xlsx-Supplementary_Data_23-Unnamed_2
Genes (204): ELF5, STIMATE, ARNT, USP36, FECH, GADD45G, C19orf38, EIF2B2, PEX6, MMACHC, PIK3C2G, AP3S2, ZNF114, RARB, PLEKHJ1, NAA38, LMNTD2, CNPY2, CD151, CNPY3, MED19, HLA-DRB5, BICDL2, ALDH2, EEF1A2, SLC25A40, KYAT3, CTSF, SYCP2L, VAMP1, AASDH, TMED5, ZXDC, C6orf62, TGOLN2, MEAF6, HLA-DQA2, CHIA, HLA-DQB1, BRAP, MLEC, SEPTIN3, ADPRM, DDX42, CIB2, PLAAT3, PPP4C, NCKIPSD, BAG6, RAB1B, SFXN2, STOX2, GSDMB, LTBR, FZD6, TPD52L2, CYP17A1, MUC3A, SLC22A31, HPCAL4, MAP1LC3A, TAF1A, MRPL51, CFAP299, WDR91, ASH2L, ALOX15B, HOXB2, CENPO, ITGB3BP, M6PR, SCCPDH, NME1, MIF4GD, PGM2L1, ARL3, KCTD10, MYCL, ABHD16B, ZFP30, GCAT, ZNF783, HIBADH, SUMO2, EFHB, SDHAF3, PRRT4, CUL7, HGH1, PILRA, CDC42EP1, TBC1D9, KLHL18, STRADA, NDUFA12, LMBR1, VPS72, C5orf63, TSPAN4, MS4A8, SH3GL3, FTSJ3, GNMT, DR1, CDK10, ORMDL3, STIM1, SDHAF4, LAMB3, MX1, PTPRA, LGALS2, TRAPPC5, RFT1, TRIM8, ZFAT, GAS7, ADCY3, RPP21, TGM2, PVRIG, C17orf58, LIN7C, SLC68A1, CPNE1, MRPS7, NRG1, GSKIP, CSNK2B, AK9, CD164, ARL17A, ACVR1B, MYOF, SERAC1, YIF1A, STAG3, CENPX, ARPIN-AP3S2, MSH6, SH3BP5L, CASC3, CYB5R3, IFNGR2, UMODL1, P4HB, ARL17B, CCDC188, CBL, APOL1, IL17RD, RTN4, NPIPA2, PDXDC1, POLDIP3, DCAKD, LIPA, ARFIP1, ACTMAP, ALAS1, VASH1, NME4, PSMB4, REEP5, HOXB6, PSD4, FREM1, IVD, GIMAP4, CACTIN, TBX6, FCHO2, MARCHF3, CAT, QRFP, HLA-DRB1, PSAP, CCN3, ASB8, OLFML2A, CTTNBP2NL, MLH3, LRRC25, PSMD5, ZFAND2A, SNAP29, FGFR1, MANEA, DPF2, ERAP1, GLDN, GXYLT2, GNG10, ANGPT2, FCER2, TMEM273, ZNF436, CYBRD1, ZNF736, GTPBP10, PTCHD3, TYMP, KDSR, RBL1

Column: 41467_2025_64571_MOESM3_ESM.xlsx-Supplementary_Data_25-Unnamed_1
Genes (416): SFXN2, PIK3R3, NDUFAF4, WHR1, PLEKHA1, CLIC1, CYB5D2, ABCA8, LRRC37A, FAM13A, STIM1, RUNX2, LCORL, CNTN1, ZNF76, MS4A2, PAX1, PLEKHG1, ZNF608, EXOC3L4, KLF5, CDX2, FOXA1, NELFE, TRIM46, KRTAP10-6, ERC2, FAM3C, TOE1, ARL17B, MUC1, LNPEP, SCN4A, LY6G6F, SOCS4, HOXB5, AIG1, NKX2-6, EIF3E, ADGRG6, PRDM16, ERP29, PBX2, HOXC10, EFCAB13, PARP3, SOX6, VMP1, H2AC1, PTH1R, NPTN, HPDL, DUSP15, GREM2, PLCD3, FASN, ZNF500, HSPA1B, EBF1, NDUFA11, DDAH2, DMRTA2, CD79B, CHCHD7, SVIL, GNA12, CALD1, MTNR1A, IGFBP4, SMPD2, GTF2B, ACVR1B, DGKH, UPK3A, WDR1, ZBTB24, TTC39A, IKZF3, HTRA1, CPLX3, DCAF16, PLCE1, UBE2R2, SAPCD1, POC1A, TTC6, TNS1, CNTN5, SLC25A21, EHMT2, NAV2, SBSPON, TNK2, GATA4, RNF11, TMX2, DOT1L, SF3A2, RANBP3, TOP2B, PTPDC1, DRC11, TRAFD1, PACS1, TGFBR3, CCDC63, HOXB7, TRIOBP, FUT5, PKN2, GH1, ARHGAP25, PLXND1, GADD45G, CSH1, ATP8A2, GNRH1, CTSH, ATXN2, ZNF274, BTBD18, NCAPG, ANXA13, TMEM116, ASPSCR1, LRRC45, PTPN3, SH2B3, ITGA1, ARHGAP22, WBP1L, SMG6, CC2D2B, CHRM4, H1-0, KIF7, NKX3-1, H1-8, ALX1, ZBTB26, SOBP, CFB, GATA5, NT5C2, ACY1, PLAG1, PPP6R3, SLC44A4, DAAM2, HECTD4, ZBTB6, TNXB, TMEM69, AXIN2, RBM28, HOXC8, HSPA1L, ILF3, SCUBE3, ERGIC3, NFAT5, MINAR2, KLHL27, RIIAD1, C2, PPID, PCCA, COL24A1, SENP1, IGF2BP2, LY6G6D, ZBTB12, HHIP, SDHB, RRP9, FARP1, RELL2, VTI1A, OSBPL5, MIPOL1, ZBTB38, VARS1, SSBP4, GBA1, GTF2H5, WNT16, UBAP2, FKBP9, LRTM1, HOXB9, UTS2B, TOP2A, UQCC1, C4A, ZZEF1, CCDC17, VGLL4, FEZ1, COPZ2, OLFML2A, IPO4, HOXB1, EPHA4, NQO1, SAMD14, TOX, NAA25, TBCK, LSM2, TRIM39-RPP21, C1orf185, ZFYVE21, VCAN, PGPEP1, ZDHHC11, MPIG6B, INPP5J, ATP13A2, ADD3, L3MBTL3, ARHGAP28, PPP1R13B, WT1, SKIC2, INSYN1, ZNF544, FZD6, ANAPC10, CUX2, NUAK1, KCNG3, AGER, NRP1, GDF10, VMAC, MSH5, TBX15, ABHD14B, NOTCH4, NEU1, DXO, RSPO2, EBF2, AIMP1, CD177, SKAP1, HOXC6, C17orf58, TRIM39, SUPT3H, SLC23A3, CEP250, CEP295NL, ARHGAP42, CD164, VRK1, PLEKHJ1, LEKR1, PARL, ATF6B, EI24, DEMA1, LILRB2, DNAAF8, RDH14, KLF12, GNAS, PTK7, EGFL8, PHACTR2, PPT2, RNF5, FGF10, DNMT3A, ASAP2, OSBPL6, HOXB8, TBX5, DOCK2, MYL2, SGIP1, CACNA2D3, SHROOM3, LILRA3, TIMP2, RABGAP1, PRRT1, ITGB3, ABHD14A, YIF1A, HOXC5, MAPKAPK5, KRTCAP2, PPP1R3C, GPSM3, IPO9, CTTNBP2NL, HOXB6, ITGA3, FKBPL, MEGF6, BLK, GPBP1L1, PPIL6, NRBF2, VAV2, IL17RD, RC3H2, CFAP100, BRAP, ACAD10, MAST2, DEF6, SI, PDGFRL, NHSL3, PRAC1, LY6G6C, ANKS3, PTPN11, TGFB2, HSPA1A, ASB8, REC114, SLC35B1, WWTR1, NHEJ1, GSDMC, STRBP, CBX1, TMEM135, C20orf173, CPNE4, PADI2, RFLNA, SNX11, PTCH1, PRICKLE2, SLC44A2, SDR16C5, H2BC1, GPR21, ITGB1, HOXB4, PALLD, DNM2, UBE2K, KIF26B, TCP11, MIB1, AKAP6, HOXC4, MECOM, ERAP2, CYP4F12, PCBP4, FAF1, ADAMTSL3, MFAP2, RHO, CDKN2C, MTX1, C4B, MSRB3, MNX1, FAM117A, PFKM, GCAT, SPDL1, SELENOH, ADAMTS19, ITGAV, NME8, LRRIQ1, CDCA2, KCNK3, FHOD3, BABAM2, HOXB3, FCHSD1, MORF4L1, FAM110C, DR1, AZGP1, EFEMP1, NEGR1, PDK2, NFE2L1, WWP2, MUSK, ISYNA1, RARA, TMEM151A, SNRPF, ZXDC, LOXL4, IPO7, VWA7, HOXC9, ZNF532, AGPAT1, ALDH2, ABHD16A, MICOS10-NBL1, MICAL1, JMJD1C, THBS3, TIGD2, ELL, FAM171B, ERC1, GPR62, EMC2, CYP21A2, SGMS1, GATA6

Column: 41467_2025_64571_MOESM3_ESM.xlsx-Supplementary_Data_34-Unnamed_6
Genes (25): PBX2, ERAP2, AGER, FSD2, EYA1, NPAS3, TRIM46, ATP13A2, CNTN5, FAM13A, ZNF500, KCNQ5, TNXB, GPSM3, SLC44A4, WNT16, KCNK3, WBP1L, ADGRG6, SLC39A11, OSBPL7, LNPEP, SUPT3H, TMEM135, NOTCH4

Column: 41467_2025_64571_MOESM3_ESM.xlsx-Supplementary_Data_36-Unnamed_2
Genes (48): TSBP1, HLA-DRA, NRG1, SMAD3, BPTF, HLA-DQA1, SLC44A4, IL33R, HLA-DRB1, WDR36, TSLP, HLA-DQB1, RORA, LPP, MUC16, JAK2, HLA-DOB, HLA-C, HSPA6, IKZF4, TERT, GATA3, ITGB8, GLIS3, FKBPL, CASR, MICB, KDM8, CHRNB4, ZNF365, ZFP36L1, IL21R, IKZF3, TNXB, MPZL3, CD28, GADD45G, IL4R, VTI1A, PBX2, HSPA1A, D2HGDH, TP63, CUX2, FAM13A, HLA-DQB2, PILRA, RARB

Column: 41467_2025_64571_MOESM3_ESM.xlsx-Supplementary_Data_41-Unnamed_1; 41467_2025_64571_MOESM6_ESM.xlsx-Fig4c-first_all
Genes (81): DDAH2, RNF5, WNT16, MPIG6B, MSH5, ERAP2, HLA-DQA1, PLXND1, TIGD2, PRRT1, VARS1, CNTN5, VWA7, TRIM6, CYP21A2, NTN4, RUNX2, LY6G6C, WHR1, LNPEP, TNS1, POU3F4, FKBPL, TNXB, ADGRG6, AGPAT1, DXO, TNFSF11, KCNQ5, HSPA1L, SFXN2, EGFL8, HLX, UQCC1, HSPA1B, NEU1, NELFE, HHIP, C4B, MFAP2, PPT2, AGER, MRPL10, C4A, SLC39A11, ZNF500, RPL29, CLIC1, GPSM3, SLC35B1, ALG10, ATP5PO, NBPF1, ANKS3, SKIC2, EYA1, FSD2, KCNK3, ATF6B, THBS3, ZBTB12, MTX1, AP3B2, PBX2, HSPA1A, NOTCH4, EHMT2, ACY1, C2, FAM13A, LSM2, LY6G6D, TMEM135, NPAS3, RSPO2, PPP1R3C, CFB, TBX3, THRB, TGFBR3, ATP13A2

Column: 41467_2025_64571_MOESM3_ESM.xlsx-Supplementary_Data_42-Unnamed_1; 41467_2025_64571_MOESM6_ESM.xlsx-Fig4d-shape_all
Genes (163): SUPT3H, GMDS, ZBTB38, HOXC5, ERAP2, PLXND1, TNFAIP6, AP3B2, FZD6, MICOS10, PTCH1, ASPSCR1, PFKM, MEF2C, C1orf185, ERC2, VAPA, ADD3, EIF3E, AIG1, TNS1, MAPKAPK5, EBF2, RUNX2, LGSN, LILRB2, GPR21, LRRIQ1, UQCC1, FAF1, DLK1, GSDMC, CD79B, PDZRN3, HOXB3, EMC2, H1-0, CCNY, RREB1, KLF5, CHCHD7, PAX1, KIF26B, TENM3, FKBP9, NAV2, AGER, HOXB7, ESR1, BABAM2, ARHGAP25, SOX6, HAND2, ADGRG6, ZBTB26, PDLIM5, HOXC9, MMACHC, ZNF76, ALDH2, SPDL1, NBPF1, ADAMTSL3, OLFML2A, EYA1, JMJD1C, TBX18, FGF10, NT5C3A, RSPO2, SOCS2, GNAS, EFL1, HOXC6, BCKDHB, FUT5, LNPEP, ADAMTS9, CDCA2, RABGAP1, RANBP3, ATP8A2, SKAP1, PLCE1, FAM110C, NAA25, TBX5, VTI1A, PPP1R13B, BLK, FGF18, DCAF16, PLAG1, INSC, HLX, TTC6, ISL1, HECTD4, ATP13A2, TTC39A, EBF1, TBX3, PDCL, CRB2, PDK2, TRAFD1, PRKD1, GATA6, GH1, HOXC4, DEF6, TIGD2, TCF21, FAM13A, DOCK2, HHIP, FOXA1, MFAP2, NALF1, HOXC10, ARHGAP15, RC3H2, FAT4, TMEM116, TIMP2, LILRA3, NKX2-6, EFEMP1, ZBTB6, SCUBE3, EGLN3, HLA-DQA1, ALX1, OSBPL6, NT5C2, TRIOBP, CCDC7, PLEKHG1, HOXB4, ACY1, NR5A2, NRBF2, EPHA4, PLEKHA1, STRBP, ACKR3, RDH14, PALLD, DAAM2, WT1, TAF9B, NR2F1, LRBA, MECOM, MIPOL1, CUX2, H1-8, HOXB8, HOXB6, ELL, CCDC91, CDKN2C, SDHB

Column: 41467_2025_64571_MOESM3_ESM.xlsx-ST29-废弃-Unnamed_5
Genes (18): FSD2, ATP13A2, ADGRG6, FAM13A, ERAP2, CNTN5, WNT16, NPAS3, WBP1L, KCNK3, KCNQ5, EYA1, SUPT3H, ZNF500, TMEM135, TRIM46, SLC39A11, OSBPL7

Column: 41467_2025_64571_MOESM6_ESM.xlsx-Fig3d-Gene
Genes (10): HLX, HLA-DQA1, AGER, ADGRG6, RUNX2, FAM13A, HHIP, RSPO2, EYA1, MFAP2

Column: 41467_2025_64571_MOESM6_ESM.xlsx-Fig4c-first_MAGMA
Genes (51): HSPA1L, TMEM135, PRRT1, FAM13A, CFB, SKIC2, TNXB, ATF6B, HSPA1A, LSM2, THBS3, ZNF500, EGFL8, NEU1, PBX2, MTX1, C4B, MPIG6B, SLC35B1, ATP13A2, ERAP2, ZBTB12, MFAP2, LY6G6D, WHR1, PPT2, DDAH2, DXO, TGFBR3, RNF5, VARS1, KCNK3, GPSM3, FKBPL, MSH5, TIGD2, LY6G6C, HSPA1B, CYP21A2, ANKS3, C2, LNPEP, NELFE, NOTCH4, AGPAT1, TNS1, EHMT2, C4A, CLIC1, VWA7, AGER

Column: 41467_2025_64571_MOESM6_ESM.xlsx-Fig4c-first_posmap
Genes (33): ZNF500, POU3F4, WNT16, TBX3, EYA1, CNTN5, NTN4, MTX1, KCNK3, FSD2, KCNQ5, SLC39A11, HLA-DQA1, PPP1R3C, HLX, RPL29, TMEM135, THRB, MFAP2, FAM13A, ADGRG6, TNFSF11, AGER, SFXN2, ERAP2, MRPL10, ATP5PO, RSPO2, ALG10, HHIP, TRIM6, RUNX2, NPAS3

Column: 41467_2025_64571_MOESM6_ESM.xlsx-Fig4d-shape_MAGMA
Genes (95): SUPT3H, RSPO2, EBF2, DOCK2, HOXB4, TIGD2, BLK, FAF1, ERAP2, NKX2-6, PTCH1, GNAS, LRRIQ1, HOXC9, EBF1, AIG1, ATP13A2, EPHA4, FAM13A, TTC6, STRBP, DEF6, ADGRG6, ATP8A2, PDK2, WT1, HOXB3, TIMP2, FAM110C, GPR21, ADD3, TTC39A, NAA25, SDHB, NAV2, BABAM2, PLAG1, ZBTB26, PLEKHG1, HOXB8, JMJD1C, SPDL1, HECTD4, HOXC4, ERC2, H1-8, RUNX2, EFEMP1, DCAF16, HHIP, ZBTB6, SCUBE3, MECOM, PLXND1, CUX2, C1orf185, SKAP1, MFAP2, EMC2, NT5C2, ZNF76, HOXB6, EIF3E, RABGAP1, ALDH2, TRIOBP, PAX1, HOXB7, TNS1, PLCE1, MIPOL1, GATA6, RC3H2, ARHGAP25, HOXC6, ALX1, FZD6, ZBTB38, FKBP9, FGF10, PFKM, PPP1R13B, UQCC1, ADAMTSL3, VTI1A, FUT5, CDKN2C, HOXC10, GH1, HOXC5, LILRB2, FOXA1, PLEKHA1, OLFML2A, RANBP3

Column: 41467_2025_64571_MOESM6_ESM.xlsx-Fig4d-shape_posmap
Genes (105): ASPSCR1, CDCA2, CD79B, VAPA, WT1, DAAM2, FZD6, AGER, SKAP1, ARHGAP25, PDLIM5, NAA25, NT5C3A, TNFAIP6, NAV2, HOXB6, BLK, MEF2C, TBX5, CRB2, LRBA, MMACHC, EYA1, RDH14, HOXC4, ALX1, RUNX2, MICOS10, MIPOL1, PLEKHG1, EPHA4, UQCC1, DEF6, PRKD1, GNAS, ARHGAP15, FGF18, LNPEP, DLK1, PLCE1, CUX2, HHIP, EGLN3, OSBPL6, CCNY, TCF21, KIF26B, HLX, NRBF2, FAM110C, INSC, NT5C2, CCDC91, TBX3, MFAP2, NR5A2, ELL, FAM13A, RREB1, LILRA3, NR2F1, TAF9B, FAT4, GMDS, AP3B2, CDKN2C, SOX6, GSDMC, HAND2, PALLD, CHCHD7, ZBTB38, GATA6, FGF10, RSPO2, NKX2-6, SOCS2, BCKDHB, TENM3, PDZRN3, EFL1, KLF5, CCDC7, ERC2, VTI1A, PLEKHA1, ISL1, PDCL, PAX1, NALF1, ADGRG6, ATP8A2, TBX18, DOCK2, HLA-DQA1, ADAMTS9, ADAMTSL3, ACKR3, TRIOBP, ESR1, LGSN, PLXND1, TNS1, DCAF16, PPP1R13B

Column: 41467_2025_64571_MOESM6_ESM.xlsx-sFig6-Near_gene
Genes (127): ARHGAP15, MRPL10, ZNF500, PALLD, TMEM135, RDH14, VAPA, DEF6, SFXN2, WNT16, HHIP, NPAS3, UQCC1, TBX3, PDZRN3, MFAP2, SOX6, ALG10, LGSN, FAM13A, PLCE1, SLC39A11, CCDC91, TBX18, TRIOBP, PPP1R13B, ERAP2, NAV2, LRBA, ASPSCR1, PRKD1, ACKR3, HLX, RREB1, NR5A2, PLXND1, AP3B2, OSBPL6, DAAM2, FAT4, FAM110C, POU3F4, FSD2, HOXC4, FGF10, GSDMC, ARHGAP25, LNPEP, ADAMTS9, TENM3, DOCK2, BLK, FGF18, KCNQ5, VTI1A, CDKN2C, CCNY, GMDS, CUX2, TNFSF11, TAF9B, PLEKHA1, NALF1, MMACHC, PPP1R3C, CD79B, RPL29, GATA6, NTN4, ADAMTSL3, SKAP1, BCKDHB, CDCA2, INSC, RSPO2, NAA25, NRBF2, NT5C2, TCF21, MEF2C, MIPOL1, NKX2-6, KIF26B, PDLIM5, MTX1, EFL1, WT1, FZD6, GNAS, NT5C3A, PAX1, ADGRG6, AGER, ERC2, TNFAIP6, ATP8A2, MICOS10, CNTN5, KLF5, KCNK3, ATP5PO, TRIM6, EYA1, PLEKHG1, CRB2, NR2F1, RUNX2, LILRA3, CHCHD7, PDCL, EPHA4, ZBTB38, ISL1, HAND2, HLA-DQA1, ALX1, ELL, TBX5, SOCS2, HOXB6, ESR1, THRB, DLK1, CCDC7, DCAF16, TNS1, EGLN3
